Paper: PMC6441224
Source: Rummagene, which extracts columns of genes from supplementary tables. Genes are given as human symbols even where the study used another organism, and not in the table's order.

Column: 12877_2019_1102_MOESM1_ESM.docx-0-Unnamed_1
Caption: search was conducted in the following electronic bibliographic databases from inception to end December 20**1**  Search History/Alerts Medline (Ebscohost) [9]. Search history for Medline. (DOCX 54 kb)
Genes (14): RPS15 RPS25 RPS5 RPS18 RPS26 PSMD1 RPS21 RPS20 RPS13 RPS16 RPS19 RPS23 RPS24 RPS17
